Gene lists read by software from the paper's tables and supplementary files (Rummagene). Names were converted to human gene symbols, whatever the organism studied; row order is not kept.

Genes (19): B3GAT1, CCR2, CCR6, CD19, CD27, CD28, CD38, CD4, CD8A, CTLA4, CXCR3, CXCR5, ENTPD1, FAS, HNF1A, ICOS, IL7R, KLRD1, NCAM1
Column: EJI-55-e70093-s001.docx-4-Antigen

Paper: PMC12616766
